Source: Rummagene, which extracts columns of genes from supplementary tables. Genes are given as human symbols even where the study used another organism, and not in the table's order.

Genes (19): SSB, RPA1, POLR2A, HNRNPA2B1, U2AF2, PDLIM1, HNRNPA1, NUCLEOLIN, TLE4, MYO5B, TOP3B, PPM1G, HAT1, TCEA1, MTA2, VAC14, ARNT, XRCC6, IPO8
Column: gkag037_supplemental_file.pdf-2-Unnamed_0

Genes (31): H4C1, HNRNPK, HMGN5, MCMBP, HNRNPM, KIAA1143, COPS6, TCEAL4, HDGF, CNBP, FUS, PDCD11, PSME3, FKBP4, EIF4H, PRPF31, CMBL, TRIM28, FUBP1, HDAC2, EIF4A3, HNRNPU, KHSRP, SART3, MCM6, NASP, CPSF6, ILF3, HNRNPAB, ERH, C1orf52
Column: gkag037_supplemental_file.pdf-3-MCM4

Genes (5): RBM12, THUMPD1, ACIN1, METTL1, XPO5
Column: gkag037_supplemental_file.pdf-4-HNRNPUL1

Genes (12): FRAS1, ZNF362, TFG, HIPK1, APOF, RPL14, VIM, ANXA8L1, CAPRIN1, YBX1, PABPC4, PBX4
Column: gkag037_supplemental_file.pdf-5-Gene_names

Paper: PMC12839532
